Source: Rummagene, which extracts columns of genes from supplementary tables. Genes are given as human symbols even where the study used another organism, and not in the table's order.

Genes (5): ISG15, EIF2AK2, RIGI, IRF7, IFIH1
Column: 40001_2025_2953_MOESM3_ESM.xlsx-SLE-admin_2023-12-15-Unnamed_2

Genes (5): RSAD2, MX1, OAS1, STAT1, OASL
Column: 40001_2025_2953_MOESM4_ESM.xlsx-SLE-HC-admin_2023-12-15-Unnamed_2

Paper: PMC12308984
